Paper: PMC9440485
Gene lists read by software from the paper's tables and supplementary files (Rummagene). Names were converted to human gene symbols, whatever the organism studied; row order is not kept.

Column: mmc2.xlsx-List-Supplemental_Table2_List_for_the_134_new-found_proteins_in_iMSC-lEVs
Caption: Multimedia component 2
Genes (109): SLC27A6 CMA1 ATPAF1 FUNDC2 FLRT1 FLACC1 PLEKHG5 SDHD C16orf96 SLC25A20 MT1M PALMD SETSIP CFAP44 NFS1 TMEM258 ACOT2 BCKDHA CCDC141 LDHD YBX3 ACSS1 MLYCD MLIP SYNPO2L HHATL ATAD1 ASB7 TNNT2 CAVIN4 HSPB3 MYL5 NIPSNAP3B IGL UBN2 MT-CO3 TSC22D2 PIP5KL1 H2BC12L MT-CYB EIF2S3B TNNI1 FITM2 PDK1 COX8A ADPRHL1 NFU1 MEAK7 CSRP3 DEPP1 COQ5 DCPH1 NDUFC2-KCTD14 TMEM143 RABEPK COA3 PDK2 GCK MT-CO2 TSPYL2 MYDGF RTCB COQ8A MT-ND5 TIMM21 MAGED1 APMAP CHCHD4 PBDC1 MT-ND4 CSNK2A3 CHTOP NRAP CASQ2 TCAP KLHL41 ELOVL4 COA6 L3HYPDH GPATCH4 MRPS25 SGCG SUGP1 RMDN1 PDLIM3 HSPB2 HRC AGO4 SNTA1 TIGAR SLC6A15 SSPN SGCA PLN ORMDL2 SMYD1 HACD3 EVA1A COX7A1 NDUFA3 STBD1 MT-ATP8 PPP1R36 BCKDK SMYD2 TUBGCP5 COLGALT1 TIMMDC1 MT-ND3
